Paper: PMC12872570
Source: Rummagene, which extracts columns of genes from supplementary tables. Genes are given as human symbols even where the study used another organism, and not in the table's order.

Column: SupplementaryFile1.docx-0-Gene; SupplementaryFile1.docx-0-ENSEMBL_ID
Genes (16): PTK7, AXL, DACH1, SRGN, HSH2D, CD52, MNX1, FGL2, HMX3, PENK, ISYNA1, UNCX, NPTX1, MSRB3, NCAM1, SIGLEC6
